Paper: PMC8093243 (part 1 of 3)
Gene lists read by software from the paper's tables and supplementary files (Rummagene). Names were converted to human gene symbols, whatever the organism studied; row order is not kept.

Column: 41467_2021_22643_MOESM4_ESM.xlsx-1_ES_signature_gene_list-gene_symbol
Caption: by qRT-PCR in agnospheres and tumorspheres derived from metastatic colorectal cancer (mCRC729) or melanoma (mMS32**1**)  Supplementary Data 1
Genes (2285): AASDH, ABCB6, ABCB7, ABCC3, ABCC4, ABCE1, ABCF2, ABHD11, ABHD2, ABHD6, ABI3, ABLIM1, ABT1, ACAD8, ACADM, ACAT2, ACD, ACE, ACIN1, ACO2, ACOT8, ACOX1, ACOX3, ACSL4, ACSS1, ACSS2, ACTB, ACTG1, ACTL6B, ACTMAP, ACTR1A, ACTR1B, ACTR3, ACYP2, ADAM12, ADAM15, ADAM23, ADAMTS5, ADAR, ADD2, ADD3, ADM, ADO, AGPS, AHCYL1, AHR, AHSA1, AIFM1, AK3, AKAP1, AKAP10, AKAP9, AKR1A1, AKR7A2, AKT1S1, ALCAM, ALDH18A1, ALDH2, ALDH7A1, ALG9, ALKBH7, AMD1, AMIGO2, AMMECR1, AMN, AMOT, AMOTL1, AMPD2, AMPD3, ANAPC10, ANGEL2, ANKHD1, ANKMY2, ANKRD11, ANKRD13C, ANKRD18A, ANKRD18B, ANKRD27, ANKRD49, ANKRD9, ANP32A, ANP32B, ANXA1, AP1G1, AP1M2, AP1S2, AP2A1, AP3B1, AP4B1, AP4E1, AP4M1, AP4S1, APBA3, APBB1IP, APC, APEX1, APEX2, APH1A, APLP2, APOO, APP, APPL1, AQP5, ARF1, ARF3, ARF4, ARFGEF1, ARFIP2, ARFRP1, ARHGAP1, ARHGAP11A, ARHGEF16, ARHGEF7, ARID1A, ARID1B, ARID4A, ARID4B, ARID5B, ARIH1, ARL1, ARL10, ARL4D, ARL5B, ARL6IP5, ARMC6, ARMCX5, ARPC4, ARPC5, ARRB2, ARRDC3, ASAH1, ASB1, ASCC2, ASCL2, ASH2L, ASTN2, ASXL1, ATAD2, ATAD3B, ATF3, ATF4, ATF6, ATF7, ATG12, ATG4C, ATM, ATOH1, ATP11C, ATP1B3, ATP6V1A, ATP6V1D, ATP6V1G1, ATXN10, AUH, AURKA, AURKB, AUTS2, AVEN, AXIN2, AZIN1, B2M, B4GALNT1, B4GALT6, BACH2, BAG5, BAIAP2, BARD1, BARHL1, BARX1, BAX, BAZ1B, BBC3, BCAT1, BCKDHA, BCKDHB, BCL2, BCL2L12, BCL3, BCL9, BCL9L, BCLAF1, BIRC5, BIRC6, BLCAP, BLVRB, BLZF1, BMI1, BMP2, BMP4, BMP6, BMP7, BMPR1A, BNIP1, BOP1, BRCA2, BRWD1, BSG, BTBD1, BTF3L4, BTG1, BTG2, BTN2A1, BUB1, BUB1B, BUB3, BZW2, C14orf119, C14orf132, C1QBP, C1QL1, C1orf115, C1orf122, C1orf174, C1orf21, C1orf54, C20orf96, CABLES1, CACNA1A, CACNA1D, CACNA2D1, CACNB3, CACNG8, CACYBP, CAD, CADM3, CADM4, CALD1, CALM2, CALR, CAMK2B, CAMK2N1, CAMK2N2, CAMKV, CAND1, CAPRIN1, CAPRIN2, CAPZA1, CAPZA2, CARS2, CASP3, CASP8, CASZ1, CAV1, CAV2, CBR3, CBX3, CBX4, CBX5, CBY1, CCAR1, CCBE1, CCDC12, CCDC50, CCDC6, CCDC93, CCNA2, CCNB1, CCND1, CCND2, CCT7, CCT8, CD164, CD2, CD24, CD2AP, CD34, CD38, CD44, CD47, CD63, CD70, CD79B, CD8A, CD99, CDC123, CDC14B, CDC16, CDC20, CDC25A, CDC25B, CDC42BPA, CDC42EP4, CDC50A, CDC50B, CDC6, CDC7, CDCA5, CDH1, CDH11, CDH13, CDH2, CDH3, CDK10, CDK4, CDK5R2, CDK6, CDKN1B, CDKN2C, CDS2, CDT1, CDX1, CDX2, CDYL, CEACAM5, CEBPA, CEBPD, CEBPZ, CENPL, CEPT1, CETN3, CFAP68, CFDP1, CFL1, CHAF1A, CHCHD5, CHD1L, CHD2, CHDH, CHEK1, CHRDL2, CHRNA3, CHRNB1, CHST8, CIAO1, CIB1, CISD1, CISH, CITED2, CKMT1A, CKS2, CLCN3, CLCN5, CLCN6, CLEC14A, CLIC4, CLIP4, CLN3, CLNS1A, CLSTN2, CNBP, CNDP2, CNN2, CNN3, CNNM1, CNNM2, CNOT2, CNOT4, CNOT8, CNTN2, COBL, COCH, COG5, COG7, COIL, COL12A1, COL27A1, COL4A5, COL7A1, COL8A1, COL9A2, COMMD3, COMMD7, COMP, COPB1, COPE, COPS2, COPS3, COPS7A, CORO1C, CORO6, COTL1, COX15, COX6A1, COX7A2L, COX7C, COXFA4L2, CPM, CPSF1, CPT1A, CR2, CRABP2, CREB1, CREB3L4, CREBL2, CREG2, CRMP1, CRTAC1, CRYBA2, CRYL1, CRYZ, CS, CSDE1, CSE1L, CSNK1E, CSTB, CSTF1, CSTF3, CTCF, CTNND2, CTPS2, CTSC, CTSD, CTSF, CUEDC1, CUL4A, CUL5, CXADR, CXCL1, CXCL12, CXCL14, CXCL16, CXCL5, CXXC1, CYB561D2, CYB5B, CYBA, CYFIP1, CYLD, CYP1B1, CYP2R1, CYP2S1, DACH1, DACH2, DAP3, DARS2, DAXX, DBI, DBNDD1, DBP, DBR1, DCAKD, DCK, DCLK1, DCLK2, DCLRE1C, DCTN3, DCTN4, DCTN5, DCUN1D5, DCX, DDAH1, DDB1, DDX1, DDX10, DDX17, DDX18, DDX20, DDX21, DDX23, DDX31, DDX3X, DDX41, DDX49, DDX5, DEF6, DEGS1, DEK, DENND3, DHCR7, DHDDS, DHFR, DHRS13, DHRS3, DHX38, DIABLO, DIAPH2, DIAPH3, DIDO1, DKC1, DKK1, DLC1, DLG3, DLX3, DLX4, DMAP1, DMKN, DMTF1, DMXL1, DNAAF9, DNAJA2, DNAJB14, DNAJB6, DNAJC16, DNAJC8, DNAJC9, DNER, DNM2, DNMT3A, DPAGT1, DPM1, DPM2, DPP3, DPP6, DPYSL2, DPYSL3, DPYSL5, DRC4, DRG1, DSG2, DSP, DTNA, DTNB, DTYMK, DUOX2, DUSP12, DUSP4, DUSP6, DVL2, DYM, DYNC1LI1, E2F1, E2F3, E2F4, EAPP, EBF1, EBF3, EBP, ECT2, EDEM2, EEA1, EEF1A2, EEF1E1, EEF2, EFNA1, EFNA3, EFNB1, EFTUD2, EGFR, EGLN3, EHBP1, EHD4, EIF2A, EIF2AK3, EIF2S1, EIF2S3, EIF3D, EIF3F, EIF3I, EIF3K, EIF4A1, EIF4B, EIF4E, EIF4E2, EIF4E3, EIF4ENIF1, EIF4G2, EIF4H, EIF5A2, ELAPOR1, ELAVL1, ELAVL2, ELAVL3, ELF4, ELK1, ELL, ELL2, ELOVL1, ELOVL2, ELOVL6, EML5, EMX1, EN2, ENO1, ENO2, ENSA, ENTPD1, EOMES, EPAS1, EPB41L4A, EPB41L4B, EPC1, EPHA3, EPHA4, EPHB3, EPM2AIP1, EPS15L1, EPS8, ERBB2, ERCC1, ERCC6, ERH, ERLIN1, ERRFI1, ESF1, ESPN, ETF1, ETFA, ETHE1, ETNK1, ETS2, ETV1, ETV4, ETV7, EXO1, EXOC4, EXOC5, EXOSC5, EXOSC9, EXPH5, EXTL2, F11R, F2R, FABP5, FADS3, FAH, FAM20C, FAM76B, FAM78A, FAM81A, FAM89A, FANCA, FANCC, FANCF, FANCL, FARSA, FASN, FBLN1, FBLN5, FBN1, FBP1, FBXL19, FBXO11, FBXO16, FBXO25, FBXO3, FBXO31, FBXO5, FBXW11, FDPS, FEM1A, FEM1C, FEN1, FGF13, FGF5, FGF9, FGFR1, FGFR4, FHIT, FIP1L1, FKBP11, FKBP2, FKBP5, FLI1, FLOT2, FLRT2, FNDC5, FOS, FOSL1, FOXA1, FOXA2, FOXC1, FOXD2, FOXJ2, FOXM1, FOXN3, FOXO1, FOXO3, FOXO4, FOXP1, FPGS, FRAT1, FRAT2, FRMD3, FRY, FTH1, FTL, FTSJ1, FUBP1, FUCA1, FUCA2, FUS, FUT4, FUT9, FUZ, FXN, FXR1, FXR2, FXYD5, FZD3, FZD5, FZD7, G3BP1, G3BP2, GAB3, GABARAP, GABPA, GABRB3, GADD45G, GAK, GAL, GALC, GALK2, GALNS, GALNT10, GALT, GANC, GAP43, GAPDH, GAS2L1, GATA2, GATA3, GATA6, GATAD1, GATM, GBF1, GCC1, GCLC, GDA, GDAP1, GDNF, GFI1, GFRA1, GGA1, GGH, GGPS1, GINS1, GINS2, GINS4, GIPC2, GJA1, GJB2, GKAP1, GLA, GLG1, GLT8D1, GLUD1, GMDS, GMIP, GMNN, GNA12, GNA13, GNAI1, GNAO1, GNAS, GNB1L, GNG10, GNG12, GNL3, GNPAT, GNPTAB, GNS, GOLGA4, GOLGA5, GOLGA7, GOLIM4, GORASP2, GPC3, GPC4, GPD1L, GPM6B, GPR108, GPR176, GPR27, GPRC5B, GPS1, GRB10, GRHL2, GRIA2, GRIN2D, GRIPAP1, GRK4, GRK5, GRK6, GRPEL2, GSK3A, GSK3B, GSN, GSTA4, GSTCD, GSTM3, GSTO1, GSTP1, GTF2E1, GTF3C4, GTF3C5, GTPBP1, GTPBP3, GUCY1A2, GYPC, H6PD, HADHB, HAPSTR1, HAS2, HAX1, HBA1, HBA2, HBB, HBE1, HBP1, HCFC1R1, HCFC2, HDAC2, HDAC3, HDAC6, HDAC9, HEBP1, HECTD2, HELLS, HEPH, HERC1, HERPUD1, HES1, HES2, HEXIM2, HEY1, HHAT, HHEX, HIC1, HIF1A, HIF1AN, HIGD2A, HLTF, HMBOX1, HMBS, HMG20A, HMGA1, HMGB2, HMGB3, HMGN2, HMMR, HMOX1, HNRNPA1, HNRNPA2B1, HNRNPC, HNRNPL, HOMER1, HOOK2, HOPX, HOXA10, HOXA13, HOXA3, HOXA4, HOXA7, HOXA9, HOXB2, HOXB3, HOXB5, HOXB7, HOXC4, HOXC6, HOXC9, HOXD11, HOXD9, HPCAL1, HPS3, HRK, HSD11B2, HSD17B12, HSD17B7, HSF4, HSP90AA1, HSP90AB1, HSP90B1, HSPA14, HSPA2, HSPA4, HSPA4L, HSPA5, HSPA8, HSPA9, HSPBAP1, HSPD1, HSPE1, HTRA1, HTRA2, HUWE1, HYOU1, ICAM1, ICMT, ID1, ID2, ID3, IDH3A, IDH3B, IDH3G, IER2, IER5, IER5L, IFI16, IFNAR1, IFNGR1, IFRD2, IFT52, IGBP1, IGF2, IGF2BP2, IGF2BP3, IGFBP2, IGFBP3, IGFBP5, IGFBP7, IK, IKZF3, IL10RA, IL11, IL11RA, IL17RA, IL17RB, IL20RA, ILF2, ILF3, ILK, IMPA2, IMPDH1, INA, ING1, ING4, INHBA, INHBB, INPP4A, INSM1, INSR, INTS12, INTU, IQCK, IRAK3, IRF2, IRF3, IRX2, IRX3, IRX5, ISCU, ISG20, ISL1, ISOC2, ITGA11, ITGA4, ITGB1, ITGB3BP, ITPKA, ITPKB, ITPR3, IVNS1ABP, IWS1, JARID2, JMJD1C, JOSD1, JRKL, JUN, JUNB, JUND, JUP, KATNB1, KAZALD1, KCNC4, KCNMA1, KCNQ1, KCNQ3, KCNS3, KCTD15, KCTD2, KCTD3, KDELR3, KEAP1, KHDRBS1, KHSRP, KIAA0319L, KIAA1143, KIAA1191, KIAA1217, KIF11, KIF15, KIF20A, KIF26A, KIF2C, KIF4A, KIF9, KIFC2, KISS1R, KLF4, KLF5, KLF7, KLHL17, KLHL18, KLHL5, KLHL7, KNTC1, KPNA2, KPNA3, KRR1, KRT18, KRT8, LAGE3, LAMA3, LAMA4, LAMB1, LAMP1, LANCL1, LARP7, LASP1, LATS1, LAYN, LBH, LBR, LCK, LCORL, LDHA, LEF1, LEPROTL1, LETM2, LGALS3, LGALS8, LGR4, LHPP, LHX2, LIPG, LMCD1, LMNA, LMNB2, LMO1, LNPEP, LOX, LOXL2, LPL, LRBA, LRFN3, LRFN5, LRIG1, LRP3, LRP8, LRRC47, LRRC8C, LSG1, LSM1, LSM3, LSM5, LSM8, LSP1, LSR, LTA4H, LTBP2, LYPLA1, LYSMD2, LZTFL1, LZTR1, M6PR, MAD2L1, MAD2L2, MADD, MAEA, MAF, MAFB, MAFF, MAGED2, MAGEF1, MAGOH, MAL2, MAML1, MAN1C1, MAN2A1, MAN2A2, MAN2C1, MAP1LC3B, MAP2K5, MAP2K7, MAP3K11, MAP3K12, MAP3K3, MAP3K5, MAP4K5, MAP7, MAP7D2, MAPDA, MAPK14, MAPK7, MAPK8, MAPK8IP2, MAPRE1, MAPRE2, MAST1, MAST4, MAT2A, MAT2B, MBD4, MBNL1, MBOAT2, MCC, MCM10, MCM2, MCM3, MCM4, MCM5, MCM6, MCM7, MCOLN3, MCTS1, MDH1, MDM2, MDN1, MED11, MED12, MED14, MED17, MED20, MED23, MED25, MED31, MEF2A, MEIS1, MEIS2, MESP1, MET, METTL1, METTL8, MEX3C, MFAP1, MFGE8, MFNG, MGAT2, MGLL, MGST1, MID1, MKKS, MKLN1, MKNK1, MKRN1, MLH1, MLLT10, MLLT3, MLPH, MLX, MLXIPL, MMP15, MMP2, MMP9, MNX1, MOCS2, MOCS3, MORF4L1, MORF4L2, MOSPD3, MOV10, MPDZ, MPHOSPH6, MPND, MRPL13, MRPL15, MRPL27, MRPL37, MRPL40, MRPL43, MRPL47, MRPS11, MRPS23, MRPS27, MRPS31, MRTO4, MSC, MSH2, MSH6, MSN, MST1R, MSX2, MT1X, MT2A, MTA3, MTF1, MTF2, MTHFD1, MTHFD2, MTHFR, MTMR1, MTSS1, MUC1, MUS81, MXRA7, MYB, MYBBP1A, MYBL2, MYCBP, MYEF2, MYNN, MYO5B, MYO9A, NACA, NADSYN1, NAGA, NAGPA, NASP, NAV2, NBL1, NBN, NBR1, NCAM1, NCAPD2, NCAPG, NCAPG2, NCAPH, NCBP1, NCBP2, NCDN, NCOR1, NDP, NDRG1, NDUFA1, NDUFA11, NDUFA13, NDUFA2, NDUFB1, NDUFB2, NDUFB3, NDUFB4, NDUFB5, NDUFB6, NDUFB8, NDUFS1, NDUFS2, NDUFS6, NDUFV1, NEBL, NEDD4L, NEFH, NEFL, NEFM, NEGR1, NEUROD2, NFAT5, NFE2L3, NFIA, NFIC, NFIX, NFKBIB, NFS1, NFYB, NGB, NHERF2, NHS, NID2, NIF3L1, NIN, NIP7, NIT1, NKTR, NKX3-1, NLN, NME1, NME7, NMT1, NOC2L, NOC3L, NOL11, NOL4, NOL6, NOL7, NOLC1, NOTCH1, NOTCH2, NOVA2, NOXO1, NPAS2, NPLOC4, NPM1, NPM3, NPNT, NPR1, NPR3, NR1D1, NR2F2, NR6A1, NRG2, NRGN, NRIP3, NRN1, NRP1, NRXN1, NSUN2, NSUN3, NT5C2, NTHL1, NTN4, NTRK1, NTS, NUBP1, NUBP2, NUCKS1, NUCLEOLIN, NUDT1, NUDT15, NUDT21, NUDT4, NUDT5, NUFIP1, NUFIP2, NUP107, NUP153, NUP160, NUP37, NUP54, NUP62, NUP88, NUSAP1, NVL, NXT1, OAF, OAZ1, OAZ2, OBSL1, OCIAD1, ODF2L, OGFRL1, OGT, OIP5, OLFM1, OLFML2B, OLFML3, ONECUT2, OSBP2, OSBPL1A, OSGEP, OTUB1, OTUD6B, OTUD7B, OVOL1, OXA1L, P2RX5, P4HA1, PA2G4, PABPC1, PADI2, PAICS, PAK1, PAK1IP1, PALB2, PAPOLA, PAPPA, PAPSS2, PAQR5, PARD3, PARD3B, PARG, PARP1, PARP12, PARP8, PASK, PAX5, PAX6, PAX8, PBX1, PCBP1, PCDH1, PCDH17, PCF11, PCGF5, PCID2, PCM1, PCMT1, PCNA, PCNP, PCSK1N, PCSK2, PCSK5, PCSK9, PCYT1A, PDCD10, PDCD2, PDCL, PDE4DIP, PDE6D, PDE8A, PDGFRA, PDHA1, PDHB, PDK1, PDK2, PDK3, PDZD2, PEA15, PER1, PER2, PERP, PEX1, PEX11B, PEX16, PEX3, PEX6, PFAS, PFN1, PGM2L1, PGM5, PHB1, PHB2, PHF23, PHF3, PHF8, PHGDH, PHLDB1, PHTF2, PIAS1, PIAS3, PICALM, PIF1, PIGF, PIGL, PIGP, PIGV, PIH1D1, PIK3CB, PIK3R2, PIK3R3, PIM2, PIN4, PIP5K1C, PIR, PITPNC1, PITX1, PKIB, PKIG, PKMYT1, PKN2, PKP1, PLA2G7, PLAA, PLCB1, PLCB3, PLEKHA3, PLEKHG3, PLEKHJ1, PLK1, PLLP, PLOD3, PLS3, PLXNA2, PLXNC1, PLXND1, PMAIP1, PMM2, PMP22, PMPCB, PMS1, PMVK, PNMA1, PNN, PNO1, PNRC2, PODXL, POLB, POLD2, POLD4, POLDIP3, POLE, POLE2, POLE3, POLH, POLL, POLR1A, POLR1B, POLR1C, POLR1D, POLR2I, POLR3A, POLR3D, POLR3E, POLR3G, POLR3GL, POLR3K, POMT2, POU2F1, POU3F2, POU4F1, PPA1, PPFIBP1, PPIA, PPID, PPIL3, PPM1B, PPME1, PPP1CB, PPP1R11, PPP1R12A, PPP1R13B, PPP1R15A, PPP1R16B, PPP1R2, PPP1R7, PPP2CA, PPP2R1A, PPP2R1B, PPP2R2B, PPP2R3A, PPP2R3C, PPP2R5C, PPP3CA, PPP6C, PPT2, PRCC, PRCP, PRDX1, PRDX5, PRELID1, PREP, PREPL, PRICKLE1, PRIM1, PRIM2, PRKAB1, PRKAB2, PRKAG1, PRKAG2, PRKAR1A, PRKCE, PRKCH, PRKCSH, PRKD3, PRKDC, PRKRA, PRKRIP1, PRKX, PRMT3, PRMT5, PRNP, PROK2, PRPF19, PRPF38A, PRPF39, PRPF40A, PRPS1, PRPS2, PRPSAP1, PRR11, PRRT1, PRSS12, PRSS8, PRUNE2, PSEN2, PSENEN, PSIP1, PSMA1, PSMA3, PSMA5, PSMB4, PSMB5, PSMB7, PSMC2, PSMC4, PSMC5, PSMD10, PSMD14, PSMD3, PSMD5, PSMD7, PSMD8, PSMD9, PSME3, PTAR1, PTCD3, PTDSS1, PTEN, PTGER4, PTGES3, PTGR3, PTMA, PTN, PTOV1, PTP4A1, PTPN1, PTPN2, PTPN3, PTPN6, PTPRF, PTPRN2, PTPRT, PTPRU, PTPRZ1, PTTG1, PUM1, PUS1, PUS7, PWP1, PXMP2, PYCARD, PYCR1, PYCR2, QDPR, R3HDM1, RAB11A, RAB11FIP3, RAB15, RAB17, RAB1A, RAB24, RAB25, RAB31, RAB32, RAB3A, RAB3B, RAB3GAP2, RAB40B, RAB4B, RAB5A, RAB5B, RAB8A, RABGAP1L, RABGEF1, RABL3, RAC2, RAD23A, RAD50, RAD51AP1, RAD51C, RAD9A, RAI1, RAMP1, RANBP10, RANBP3, RANGAP1, RAP1A, RAP2B, RARA, RARRES1, RARRES2, RASA1, RASEF, RASGRF1, RASGRP1, RASL11B, RASSF1, RASSF5, RBBP4, RBBP7, RBBP8, RBBP9, RBL1, RBM14, RBM15B, RBM22, RBM23, RBM24, RBM3, RBM39, RBM4, RBM7, RBP4, RBPMS, RCC1, RCC2, RCL1, RCOR3, RCSD1, RDH10, RDH11, RECQL, RECQL5, REEP1, RELN, REPS2, REST, RFC3, RFC4, RFNG, RFTN1, RFX1, RFX5, RGS10, RGS16, RGS2, RGS20, RHEB, RHOB, RHOG, RIC8B, RIF1, RIGI, RIMS4, RIPK1, RIPK2, RIPK4, RMI1, RNASET2, RNF121, RNF128, RNF138, RNF14, RNF141, RNF2, RNF24, RNF4, RNF7, RNPEPL1, RNPS1, ROBO1, ROR1, RPL10, RPL13, RPL13A, RPL15, RPL17, RPL18, RPL19, RPL21, RPL22, RPL23A, RPL27, RPL27A, RPL30, RPL31, RPL32, RPL35, RPL36A, RPL37, RPL5, RPL7, RPL8, RPL9, RPLP1, RPP25, RPS13, RPS15, RPS19, RPS20, RPS21, RPS24, RPS25, RPS26, RPS27A, RPS27L, RPS29, RPS3A, RPS5, RPS6, RPS6KA2, RPS6KA5, RPS6KA6, RPS6KB1, RRAGA, RRAS, RRAS2, RRM2, RRP15, RRP9, RRS1, RSF1, RSL1D1, RSPO3, RSPRY1, RSRC2, RTBDN, RTN4RL2, RUNX1T1, RUVBL1, S100A11, SAE1, SALL2, SAMD11, SAP18, SAP30, SART3, SASH1, SAT1, SAT2, SATB2, SAV1, SCAF1, SCAND1, SCD, SCD5, SCG3, SCG5, SCLY, SCNM1, SCNN1A, SCO1, SCP2, SCRN1, SDC2, SDC4, SDF2, SDF2L1, SDHD, SEC22B, SEC22C, SEC24A, SEC61B, SECISBP2, SECTM1, SEMA3B, SEMA3C, SEMA4F, SEMA6A, SENP2, SEPHS1, SERBP1, SERINC3, SERP1, SERPINE1, SERPINH1, SERTAD1, SET, SETD7, SEZ6, SF3A2, SF3B1, SF3B5, SFI1, SFPQ, SFRP1, SFRP2, SFRP4, SFT2D2, SFT2D3, SFTPC, SFXN1, SGK3, SGMS1, SGPL1, SGPP2, SGTA, SH3GL2, SHOX2, SHQ1, SHROOM1, SIM2, SIN3B, SIRT1, SIX5, SKAP1, SKIL, SLAIN2, SLBP, SLC12A2, SLC12A5, SLC16A1, SLC17A6, SLC19A1, SLC1A4, SLC25A11, SLC25A27, SLC25A33, SLC25A40, SLC27A2, SLC29A1, SLC30A3, SLC30A7, SLC31A1, SLC35D3, SLC36A4, SLC38A1, SLC38A2, SLC39A1, SLC39A10, SLC39A6, SLC39A8, SLC39A9, SLC3A2, SLC40A1, SLC43A1, SLC44A1, SLC4A1AP, SLC4A2, SLC5A6, SLC6A11, SLC6A8, SLC7A1, SLC7A11, SLC7A5, SLC9A2, SLCO3A1, SLCO4A1, SLFN11, SLIT1, SLIT2, SLIT3, SLITRK4, SLITRK5, SMAD3, SMAD6, SMARCAD1, SMC1A, SMG5, SMG7, SMOC2, SMS, SNAI2, SNAP91, SNAPC1, SNAPC3, SNRPA, SNRPD3, SNRPE, SNRPN, SNTB1, SNUPN, SNX1, SNX3, SNX5, SNX7, SOD1, SOD3, SON, SORBS1, SORL1, SORT1, SOX12, SOX17, SOX2, SOX9, SP2, SP4, SPAG5, SPAG9, SPARC, SPCS2, SPIB, SPIRE1, SPIRE2, SPOCK2, SPON1, SPON2, SPRED1, SPRY1, SPRY4, SPTLC2, SQSTM1, SRA1, SRD5A1, SREBF2, SRI, SRM, SRP54, SRP68, SRPX2, SRRM2, SS18L2, SSB, SSBP2, SSBP3, SSBP4, SSR4, ST3GAL1, ST3GAL2, ST6GAL1, ST6GALNAC4, ST8SIA4, ST8SIA5, STAP2, STAT3, STAT6, STC1, STC2, STEAP4, STK11IP, STK17A, STK36, STMN1, STMN2, STOM, STRN, STUB1, STX10, STX16, STX1A, STX7, STXBP2, STYXL1, SUCLG1, SUFU, SUGT1, SULF1, SUMO1, SUPT16H, SUPT4H1, SUPT5H, SUPT7L, SURF6, SV2B, SYK, SYNE1, SYNGR2, SYNGR3, SYPL1, SYT7, SYTL4, TACSTD2, TAF12, TAF4B, TAGLN2, TALDO1, TARBP2, TBC1D1, TBC1D10B, TBC1D17, TBC1D22B, TBCB, TBCC, TBK1, TBL1X, TBL1XR1, TBL3, TBP, TBX2, TBX3, TBXAS1, TCEA3, TCEAL1, TCEAL2, TCEAL3, TCEAL8, TCERG1, TCF12, TCF15, TCF4, TCF7L1, TCF7L2, TEAD2, TEAD4, TERF1, TFAM, TFAP2B, TFAP2C, TFB2M, TFRC, TGFA, TGFB1, TGFB2, TGFB3, TGIF2, THAP1, THAP8, THBD, THBS2, THOP1, THRAP3, TIA1, TIAL1, TIAM1, TIMM17A, TIMM17B, TIMM23, TIMM44, TIMM8B, TIMM9, TIPIN, TJP3, TLCD1, TLE1, TLE2, TLE3, TLX3, TMED10, TMEM106C, TMEM108, TMEM109, TMEM123, TMEM135, TMEM160, TMEM164, TMEM177, TMEM187, TMEM43, TMEM54, TMEM59, TMEM59L, TMEM60, TMEM63A, TMEM65, TMEM87A, TMF1, TMOD2, TMPO, TMSB10, TMSB4X, TMT1A, TNC, TNFAIP1, TNFAIP2, TNFRSF11A, TNFRSF12A, TNFRSF1B, TNFRSF21, TNFRSF25, TNFRSF9, TNFSF9, TNNT1, TNPO1, TNPO3, TNRC6A, TOMM20, TOMM40L, TOP1, TOP2A, TOPBP1, TOX2, TP53, TP73, TPM2, TPM3, TPP2, TPPP3, TPR, TPT1, TPX2, TRA2A, TRADD, TRAF7, TRAP1, TRAPPC3, TRIB1, TRIM16, TRIM22, TRIM24, TRIM25, TRIM28, TRIM33, TRIM44, TRIM7, TRIP10, TRIP13, TRIP4, TRIT1, TRMT6, TRPC4AP, TRPS1, TSC2, TSC22D1, TSC22D2, TSC22D3, TSLIG3A, TSPAN6, TTC31, TTF1, TTF2, TTLL12, TTLL7, TUBA1B, TUBA4A, TUBB2B, TUBG1, TULP3, TXN, TXN2, TXNDC12, TXNDC5, TXNRD1, TYK2, TYW3, U2AF1, U2AF2, UAP1L1, UBA52, UBAP2, UBC, UBE2C, UBE2D3, UBE2G2, UBE2S, UBE2T, UBE2W, UBL3, UBP1, UBQLN1, UBQLN4, UBR1, UBR5, UCHL1, UFM1, UGP2, UGT8, UIMC1, UNC5B, UNG, UPF3A, UQCRC2, URM1, UROD, USH1G, USO1, USP1, USP10, USP11, USP16, USP25, USP3, USP4, USP49, USP7, USP9X, USPL1, UTP14A, UXS1, UXT, VAMP2, VAPA, VAPB, VASH1, VASP, VAT1, VAV3, VCAN, VCP, VDAC2, VDR, VGF, VHL, VIM, VPS29, VPS35, VRK2, VRK3, WASL, WBP11, WDFY2, WDFY3, WDHD1, WDR12, WDR20, WDR36, WDR4, WDR6, WDR62, WDR70, WDR77, WDTC1, WEE1, WNT10A, WNT5B, WWC3, XAB2, XRCC6, XRRA1, YAF2, YAP1, YIF1A, YRDC, YWHAH, YY1, ZBTB16, ZBTB7A, ZCCHC14, ZCCHC2, ZCCHC3, ZCRB1, ZDHHC3, ZDHHC6, ZEB2, ZFAND6, ZFHX3, ZFP36L1, ZFP36L2, ZFP42, ZFPL1, ZFPM1, ZFYVE19, ZFYVE28, ZIC2, ZKSCAN5, ZMAT5, ZMPSTE24, ZMYND11, ZNF12, ZNF134, ZNF136, ZNF140, ZNF142, ZNF146, ZNF185, ZNF195, ZNF202, ZNF217, ZNF226, ZNF267, ZNF274, ZNF281, ZNF286A, ZNF300, ZNF331, ZNF335, ZNF35, ZNF398, ZNF428, ZNF436, ZNF473, ZNF503, ZNF551, ZNF589, ZNF593, ZNF646, ZNF664, ZNF668, ZNF677, ZNF7, ZNF701, ZNF703, ZNF711, ZNF770, ZNG1A, ZSCAN2
